Paper: PMC7447770 (part 1 of 3)
Gene lists read by software from the paper's tables and supplementary files (Rummagene). Names were converted to human gene symbols, whatever the organism studied; row order is not kept.

Column: 41467_2020_18075_MOESM2_ESM.xlsx-Table_S1-Integrative_clustering
Caption: foreskin epidermis and subjected them to droplet-enabled scRNA-seq to resolve their individual transcriptomes (Fig. **1**)  Supplementary Data 1
Genes (1899): A2ML1, AADAC, AADACL2, ABCE1, ABLIM1, ABRACL, ACAD9, ACAT2, ACER1, ACP1, ACP5, ACSL1, ACTB, ACTG1, ACTL6A, ACTN1, ACTR2, ACTR3, ADGRG1, ADH6, ADI1, ADIRF, ADK, ADM, AEBP1, AFMID, AGPAT2, AHCY, AHNAK, AHNAK2, AIF1, AIF1L, AIMP1, AJUBA, AKAP8L, AKR1B1, AKR1B10, AKR1C2, AKR7A2, ALDH2, ALDH3A1, ALDH3A2, ALDH3B2, ALDH9A1, ALOX5AP, ANAPC15, ANAPC16, ANKRD22, ANKRD33B, ANLN, ANP32A, ANP32B, ANP32E, ANTXR1, ANXA1, ANXA11, ANXA2, ANXA4, ANXA5, ANXA6, ANXA7, ANXA8, ANXA8L1, AP1S2, AP2S1, APEX1, APOBEC3C, APOD, APOE, APP, APPL1, APRT, APTX, AQP3, ARHGAP11A, ARHGAP11B, ARHGDIA, ARHGDIB, ARHGEF39, ARHGEF9, ARL2, ARL4A, ARL4C, ARL5A, ARL6IP1, ARL6IP5, ARL6IP6, ARLN, ARMCX1, ARPC1B, ARPC2, ARPC5L, ARV1, ASAH1, ASCL2, ASF1B, ASH1L, ASPA, ASPM, ASS1, ATAD2, ATAD5, ATF3, ATF4, ATOX1, ATP1B3, ATP2B1, ATP5IF1, ATP5MC1, ATP5MC3, ATP5MG, ATP5PB, ATP5PF, ATP5PO, ATP6AP1, ATP6V0B, ATP6V0E1, ATP6V0E2, ATP6V1B1, ATP6V1B2, ATP6V1G1, ATXN7L3B, AURKA, AURKB, B2M, BAALC, BACE2, BANF1, BARD1, BARX2, BASP1, BAZ1B, BBLN, BBOX1, BCAM, BCAN, BCCIP, BCL11A, BCL2L12, BCL7C, BCL9L, BEX3, BEX4, BGN, BICDL2, BIRC5, BLCAP, BLMH, BLOC1S1, BLOC1S2, BLVRB, BNIPL, BOC, BOP1, BRCA1, BRCA2, BRD10, BRI3, BRIX1, BSG, BTF3, BTG1, BTG2, BTG3, BUB1, BUB1B, BUB3, C12orf75, C19orf33, C1D, C1QBP, C1R, C1orf122, C1orf21, C1orf35, C2, CA12, CA14, CA2, CAB39L, CACYBP, CALCOCO2, CALM2, CALM3, CALML3, CALML5, CALR, CAPG, CAPN3, CAPNS2, CAPZA1, CARD10, CARD16, CARD18, CARHSP1, CASP1, CASP14, CASP8AP2, CAST, CAV1, CAV2, CAVIN1, CAVIN3, CBX3, CBX5, CCDC137, CCDC18, CCDC25, CCDC3, CCDC34, CCDC6, CCDC80, CCDC85B, CCDC86, CCL2, CCL27, CCM2, CCN1, CCNA2, CCNB1, CCNB1IP1, CCNB2, CCNC, CCND1, CCND2, CCNDBP1, CCNE2, CCNF, CCNL1, CCNL2, CCT5, CCT6A, CCT8, CD109, CD151, CD164, CD1E, CD24, CD37, CD44, CD59, CD63, CD74, CD9, CD99, CDA, CDC20, CDC25B, CDC26, CDC27, CDC42BPG, CDC42EP1, CDC42EP3, CDC45, CDC6, CDCA2, CDCA3, CDCA4, CDCA5, CDCA7, CDCA7L, CDCA8, CDCP1, CDH13, CDH3, CDHR1, CDK1, CDK2, CDKN1A, CDKN2AIP, CDKN2B, CDKN2C, CDKN2D, CDKN3, CDT1, CEBPA, CEBPB, CEBPD, CEBPZOS, CELF2, CENPA, CENPE, CENPF, CENPH, CENPK, CENPM, CENPN, CENPQ, CENPU, CENPW, CEP55, CEP57, CEP70, CERS3, CFL1, CHAF1A, CHCHD10, CHCHD6, CHD3, CHEK1, CHMP4B, CHP2, CIAO2A, CIB1, CIP2A, CISD1, CITED2, CKAP2, CKAP2L, CKAP5, CKB, CKLF, CKMT1A, CKMT1B, CKS1B, CKS2, CLCA2, CLCN7, CLDN1, CLDN4, CLDN7, CLEC11A, CLEC12B, CLEC2A, CLEC2B, CLIC1, CLIC3, CLIP1, CLSPN, CLSTN1, CLSTN3, CLTA, CLTB, CLU, CMSS1, CNBD2, CNFN, CNIH4, CNN2, CNN3, CNPY2, CNTRL, COA3, COA4, COL17A1, COL18A1, COL7A1, COMMD6, COMT, COMTD1, COPS3, CORO1A, COX17, COX5A, COX5B, COX6A1, COX6C, COX7B, COX7C, COXFA4, COXFA4L2, COXFA4L3, CPQ, CPSF2, CPVL, CRABP2, CRACR2B, CREG1, CRYAB, CRYL1, CRYM, CSE1L, CSKMT, CSNK1A1, CSRP1, CSRP2, CST3, CSTA, CSTB, CSTF3, CTNNAL1, CTNNBIP1, CTSA, CTSB, CTSD, CTSF, CTSL, CTSS, CTSZ, CUL5, CUTA, CWH43, CXADR, CXCL14, CYB561A3, CYB5A, CYB5R1, CYB5R3, CYBA, CYBRD1, CYC1, CYCS, CYP39A1, CYP4B1, CYP4F22, CYRIB, CYSRT1, CYSTM1, CYTH3, DAAM1, DAD1, DAPL1, DAZAP1, DBF4, DBI, DBP, DCAF13, DCN, DCT, DCTN3, DCTPP1, DCUN1D5, DCXR, DDB2, DDR1, DDX18, DDX21, DDX27, DDX39A, DEFB1, DEGS1, DEGS2, DEK, DENR, DEPDC1, DEPDC1B, DERA, DFFA, DGAT2, DGCR6L, DHCR24, DHFR, DHRS3, DHRS4, DHRS7, DIAPH3, DKC1, DKK3, DLGAP3, DLGAP5, DLK2, DLX5, DMAC1, DMKN, DNAJB1, DNAJB2, DNAJC15, DNAJC2, DNAJC9, DNHD1, DNMT1, DNPH1, DOHH, DONSON, DPP7, DPY30, DSC1, DSC2, DSC3, DSG1, DSG3, DSN1, DSP, DST, DSTYK, DTYMK, DUOXA1, DUSP1, DUSP14, DUSP2, DUT, DYNC2I2, DYNLL1, DYNLT1, DYNLT2, E2F1, EBAG9, EBNA1BP2, EBP, EBPL, ECE2, ECHS1, ECRG4, ECT2, EDN1, EDN3, EDNRB, EEF1A1, EEF1B2, EEF1D, EEF1E1, EEF2K, EFEMP1, EFNA1, EFNA3, EGR1, EID1, EIF2A, EIF3E, EIF3M, EIF4A3, EIF4E, EIF4EBP1, EIF4G2, EIF5, EIF5A, EIF5AL1, EIF6, ELOVL1, ELOVL4, EMC10, EMC9, EML3, EMP2, EMP3, EN1, ENDOU, ENO1, ENPP2, ENSA, ENY2, EPHB6, EPHX1, EPHX2, EPHX3, EPN2, EPS8L2, ERG28, ERH, ERP29, ERRFI1, ESCO2, ESF1, ETF1, ETFA, ETS2, EXOSC8, EZH2, EZR, FABP5, FABP7, FAM111B, FAM162A, FAM174B, FAM193B, FANCI, FANCL, FAU, FBL, FBLN1, FBXO5, FBXO7, FBXW7, FCER1A, FCER1G, FCGBP, FCGRT, FDFT1, FDPS, FDX1, FEN1, FERMT1, FEZ1, FGFBP1, FGFR2, FGFR3, FHL2, FIS1, FJX1, FLG, FLNA, FMO1, FN3KRP, FOS, FOSB, FOXN1, FRMPD1, FSTL1, FTH1, FTL, FUS, FXYD3, G2E3, GABRP, GADD45B, GADD45G, GAMT, GAN, GAPDH, GAR1, GAS1, GAS2L3, GATA3, GATM, GBP2, GBP6, GCHFR, GCNT2, GDPD2, GEMIN7, GFUS, GGCT, GGH, GGT6, GID8, GIGYF1, GINS2, GIPC1, GJA1, GJB1, GJB2, GJB6, GLI4, GLMP, GLRX, GLRX3, GLRX5, GLTP, GLUL, GMNN, GMPR, GMPS, GNAS, GOLGA4, GOT1, GPAT4, GPC1, GPM6B, GPN3, GPNMB, GPR137B, GPR143, GPR155, GPR15LG, GPR37, GPR87, GPSM2, GPX1, GPX3, GRHL1, GRPEL1, GSPT1, GSTA3, GSTA4, GSTM3, GSTO1, GSTP1, GTPBP4, GTSE1, GUK1, GYPC, H1-0, H1-10, H1-2, H2AC25, H2AJ, H2AX, H2AZ1, H2AZ2, H3-3A, H3-3B, H4C3, HACD1, HACL2, HADH, HAL, HAT1, HAUS1, HBA1, HDAC2, HEBP1, HEBP2, HELLS, HES1, HES2, HES4, HEXA, HID1, HIGD1A, HINT1, HINT2, HJURP, HLA-A, HLA-B, HLA-C, HLA-DMA, HLA-DPA1, HLA-DPB1, HLA-DQA1, HLA-DQA2, HLA-DQB1, HLA-DRA, HLA-DRB1, HLA-DRB5, HMCES, HMG20B, HMGA1, HMGB1, HMGB2, HMGB3, HMGCR, HMGCS1, HMGN1, HMGN2, HMGN3, HMGN5, HMMR, HNMT, HNRNPA0, HNRNPA1, HNRNPA1L2, HNRNPA2B1, HNRNPA3, HNRNPAB, HNRNPC, HNRNPD, HNRNPDL, HNRNPF, HNRNPH1, HNRNPH3, HNRNPK, HNRNPM, HNRNPR, HNRNPU, HOOK2, HOPX, HOXA9, HP1BP3, HPCAL1, HPF1, HPRT1, HPS4, HRAS, HSD17B10, HSD17B8, HSDL2, HSP90AB1, HSP90B1, HSPA1A, HSPA1B, HSPA2, HSPA6, HSPA8, HSPB1, HSPB8, HSPD1, HSPE1, HTRA1, HYLS1, ID1, ID2, IDH2, IER2, IER3, IFI27L2, IFITM2, IFITM3, IFNGR1, IFRD1, IFT25, IGBP1, IGF2, IGFBP2, IGFBP3, IGFBP4, IGFBP5, IGFBP6, IGFBP7, IGFL1, IGFL4, IL18, IL1R2, IL1RN, IL20RA, IL20RB, IL34, ILF2, ILF3, ILK, IMMP1L, IMPA2, IMPDH2, INPP4B, IP6K2, IRAG2, IRF1, IRX3, IRX4, ISOC1, ITGA2, ITGA3, ITGA6, ITGB1, ITGB2, ITGB3BP, ITGB4, ITM2A, ITM2B, ITM2C, IVL, JAG2, JPT1, JUN, JUNB, JUP, KCNAB2, KCNK6, KCNK7, KCTD1, KDM5B, KHDRBS1, KIF11, KIF14, KIF15, KIF18A, KIF20A, KIF20B, KIF22, KIF23, KIF2C, KIF4A, KIF5B, KIF9, KIFC1, KIT, KLC3, KLF10, KLF3, KLF4, KLF5, KLF6, KLK1, KLK11, KLK5, KLK7, KLK8, KNL1, KNOP1, KNSTRN, KPNA2, KPNA5, KPNB1, KREMEN2, KRT1, KRT10, KRT13, KRT14, KRT15, KRT16, KRT17, KRT18, KRT19, KRT2, KRT23, KRT31, KRT5, KRT6A, KRT6C, KRT8, KRTCAP3, KRTDAP, KTN1, L1CAM, LAD1, LAMA3, LAMA5, LAMB3, LAMB4, LAMP1, LAPTM5, LARGE2, LARP4, LBR, LCP1, LDAF1, LDHB, LETM1, LFNG, LGALS1, LGALS3, LGALS3BP, LGALS7, LGALS7B, LGALSL, LIG1, LIMA1, LIMD2, LMNA, LMNB1, LMNB2, LNX1, LRATD1, LRP4, LRPAP1, LRRC1, LRRC59, LSM14A, LSM2, LSM3, LSM4, LSM5, LSM6, LSM7, LSM8, LSP1, LST1, LTB, LTBP3, LTBP4, LTO1, LY6D, LY6E, LY6G6C, LYNX1, LYPD3, MAB21L3, MACROH2A1, MAD2L1, MAF, MAGED2, MAGOH, MAL, MAL2, MAPK13, MAPK8IP3, MARCKSL1, MAT2B, MATN2, MBP, MCL1, MCM10, MCM2, MCM3, MCM4, MCM5, MCM6, MCM7, MCMBP, MCOLN3, MCRIP1, MCUB, MDH1, MDH2, MEA1, MED31, MED8, MEF2A, MEIS2, MELK, METTL26, METTL5, METTL9, MFSD12, MFSD2A, MGP, MGST2, MGST3, MIB2, MIS18A, MIS18BP1, MITF, MIX23, MKI67, MLANA, MLEC, MLPH, MMP17, MND1, MNDA, MNS1, MOB3B, MORF4L1, MORF4L2, MPC2, MPHOSPH10, MPZL2, MRPL11, MRPL12, MRPL14, MRPL17, MRPL18, MRPL19, MRPL23, MRPL3, MRPL36, MRPL37, MRPL47, MRPL51, MRPS16, MRPS26, MRPS34, MRPS5, MRPS6, MRPS9, MRS2, MSC, MSH2, MSH6, MSMO1, MSRB2, MST1, MT-ATP6, MT-CO2, MT-CO3, MT-CYB, MT-ND1, MT-ND2, MT-ND3, MT-ND4, MT-ND5, MT1E, MT1G, MT1X, MT2A, MTHFD1, MTHFD2L, MUC15, MXD3, MXI1, MYBL2, MYCBP2, MYCL, MYEOV, MYL12A, MYL12B, MYL6, MYO10, MYO5A, MZT1, MZT2A, MZT2B, N4BP2L2, NAA15, NAA20, NAA38, NAA50, NACA, NAE1, NAGK, NAP1L4, NASP, NAT9, NBL1, NBPF12, NBPF26, NCAPD2, NCAPG, NCAPH, NCAPH2, NCCRP1, NCOA7, NDC80, NDFIP2, NDRG1, NDRG2, NDUFA2, NDUFAF8, NDUFB11, NDUFB4, NDUFB6, NDUFC1, NDUFS5, NDUFS8, NECTIN4, NEK2, NET1, NEURL1B, NFE2L2, NFIB, NFIC, NFIX, NFKBIA, NFKBIZ, NGF, NHP2, NICOL1, NIFK, NINJ1, NIP7, NIPAL1, NLRP1, NME1, NMI, NMU, NOB1, NOC3L, NOL11, NOL3, NOL6, NOL8, NOLC1, NOP14, NOP16, NOP53, NOP56, NOP58, NOPCHAP1, NPC2, NPM1, NR1D1, NR2C2AP, NREP, NRG1, NSG1, NTM, NUCB1, NUCKS1, NUCLEOLIN, NUDCD2, NUDT1, NUDT21, NUDT5, NUDT8, NUF2, NUFIP1, NUP37, NUPR1, NUSAP1, NXT1, NXT2, OAT, OAZ1, OCA2, OCIAD2, ODC1, OIP5, OLA1, ORAI1, ORC6, OS9, OSBPL9, OSTM1, OTUD7A, P3H2, P4HB, PA2G4, PACSIN3, PAFAH1B3, PAG1, PAICS, PAK1IP1, PALMD, PAPOLA, PAQR4, PARK7, PARPBP, PARVA, PAX3, PAXX, PBDC1, PBK, PBX1, PCDHB14, PCDHGA10, PCF11, PCLAF, PCNA, PCSK2, PDCD11, PDCD2, PDCD4, PDCD5, PDGFC, PDIA6, PDLIM1, PDLIM3, PDLIM4, PDPN, PDZK1IP1, PEBP1, PEPD, PERM1, PERP, PFDN4, PFDN6, PFN1, PGAM1, PGM2, PGRMC1, PHB2, PHF19, PHF5A, PHGDH, PHLDA1, PHLDA2, PHLDA3, PHPT1, PHYHD1, PHYHIP, PIF1, PIGW, PIK3C2G, PIMREG, PIR, PKIB, PKM, PKMYT1, PKP1, PKP3, PLAAT4, PLAC9, PLAGL1, PLAU, PLBD1, PLD3, PLEKHA1, PLEKHA5, PLEKHG4, PLIN2, PLIN3, PLK1, PLOD3, PLP1, PLP2, PLPBP, PLPP2, PLXNC1, PMAIP1, PMEL, PMF1, PMP22, PNISR, PNO1, PNRC1, POLD2, POLD3, POLE3, POLE4, POLR1C, POLR1D, POLR1G, POLR2I, POSTN, POU2F3, PPA1, PPA2, PPAN, PPDPF, PPIA, PPIC, PPID, PPIF, PPIH, PPL, PPM1G, PPP1CA, PPP1CC, PPP1R14B, PPP1R14C, PPP1R16A, PPP1R3B, PPP2R3A, PPP2R5C, PRC1, PRDX2, PRDX5, PRDX6, PRELP, PRIM1, PRKAR1A, PRKD3, PRKDC, PRKN, PRNP, PRODH, PRP4K, PRPS2, PRR11, PRR15L, PRRG4, PRSS3, PRXL2A, PSAP, PSAT1, PSEN2, PSIP1, PSMA1, PSMA2, PSMA3, PSMA4, PSMA7, PSMB2, PSMB3, PSMB7, PSMB8, PSMB9, PSMC3, PSMC3IP, PSMC5, PSMD12, PSMD14, PSMD7, PSME1, PSME2, PSME4, PSMG1, PSMG2, PSMG3, PSMG4, PSRC1, PTBP1, PTGDS, PTGES3, PTGS1, PTK6, PTMA, PTMS, PTTG1, PTTG1IP, PUS1, PWP1, PXMP2, PXMP4, PYCARD, PYDC1, PYURF, QDPR, QPCT, QPRT, RAB10, RAB11A, RAB25, RAB27A, RAB32, RAB38, RAB3GAP1, RAB40B, RAB5C, RAB7A, RABAC1, RABGAP1, RACGAP1, RACK1, RAD21, RAD50, RAD51, RAD51AP1, RAD51C, RAET1E, RAN, RANBP1, RANGAP1, RBBP4, RBBP7, RBBP8, RBIS, RBL2, RBM17, RBM39, RBM8A, RBMX, RBP1, RBX1, RDH12, REEP4, RENBP, RETREG1, RETSAT, RFC1, RFC2, RFC3, RFC4, RFC5, RGS1, RGS3, RHCG, RHEB, RHNO1, RHOA, RHOB, RHOC, RHOD, RHOV, RIC3, RIF1, RIN1, RIN2, RIOK1, RMI2, RNASEH2A, RNASEH2B, RNASEH2C, RNASET2, RND3, RNF152, RNF180, RNF26, RNH1, RNMT, ROPN1B, RORA, RORC, RPA1, RPA2, RPA3, RPF2, RPL10, RPL10A, RPL11, RPL12, RPL13, RPL13A, RPL14, RPL15, RPL17, RPL18, RPL18A, RPL19, RPL21, RPL22, RPL22L1, RPL23, RPL23A, RPL24, RPL26, RPL27, RPL27A, RPL28, RPL29, RPL3, RPL30, RPL31, RPL32, RPL34, RPL35, RPL35A, RPL36, RPL36A, RPL37, RPL37A, RPL38, RPL39, RPL39L, RPL4, RPL41, RPL5, RPL6, RPL7, RPL7A, RPL8, RPL9, RPLP0, RPLP1, RPLP2, RPP25L, RPP40, RPS10, RPS11, RPS12, RPS13, RPS14, RPS15, RPS15A, RPS16, RPS17, RPS18, RPS19, RPS2, RPS20, RPS21, RPS23, RPS24, RPS25, RPS26, RPS27, RPS27A, RPS28, RPS29, RPS3, RPS3A, RPS4X, RPS4Y1, RPS5, RPS6, RPS6KB2, RPS7, RPS8, RPS9, RPSA, RRM1, RRM2, RRP15, RRP9, RSL1D1, RSL24D1, RSRC1, RTCB, RTN3, RTN4, RTRAF, RUVBL2, S100A1, S100A10, S100A11, S100A13, S100A14, S100A16, S100A2, S100A4, S100A6, S100A8, S100A9, S100B, SAC3D1, SACK1D, SAPCD2, SAT1, SBSN, SC5D, SCARB1, SCCPDH, SCEL, SDC1, SDCBP, SDHD, SDR16C5, SDR9C7, SEC11C, SEC23IP, SELENOP, SEMA3C, SEMA3E, SERBP1, SERPINA12, SERPINB13, SERPINB2, SERPINB3, SERPINB4, SERPINB5, SERPINB7, SERPINF1, SERPINH1, SERTAD3, SESN1, SET, SETD6, SF3B6, SFN, SFPQ, SFRP1, SFXN4, SGK1, SGO1, SGO2, SH3BGRL3, SH3GLB2, SH3PXD2A, SHMT1, SIGIRR, SINHCAF, SIVA1, SKA2, SKA3, SLBP, SLC16A11, SLC1A4, SLC1A5, SLC1A6, SLC24A5, SLC25A10, SLC25A39, SLC25A4, SLC25A5, SLC2A1, SLC34A1, SLC35B2, SLC38A5, SLC39A2, SLC39A6, SLC3A2, SLC45A3, SLC47A1, SLC60A1, SLC7A1, SLC7A5, SLCO4A1, SLPI, SLURP1, SMAD5, SMAGP, SMC1A, SMC2, SMC3, SMC4, SMCO4, SMIM5, SMPDL3A, SNCA, SNCG, SNRNP25, SNRNP40, SNRPA, SNRPA1, SNRPB, SNRPD1, SNRPD2, SNRPD3, SNRPE, SNRPF, SNRPG, SNX21, SOCS3, SORD, SOSTDC1, SOX15, SOX4, SPAG5, SPARC, SPATS2, SPC24, SPC25, SPDL1, SPI1, SPINK5, SPINT1, SPINT2, SPINT3, SPON2, SPRR1B, SPRY1, SPTBN1, SPTSSB, SQLE, SQSTM1, SRGN, SRP72, SRP9, SRPX, SRRM1, SRSF10, SRSF2, SRSF3, SRSF6, SRSF7, SRSF9, SS18, SS18L1, SSB, SSBP1, SSBP2, SSNA1, SSRP1, ST14, ST3GAL4, ST7L, STAP2, STMN1, STX7, SUB1, SULF2, SULT1E1, SULT2B1, SUMO1, SUMO2, SUN2, SUPT16H, SURF6, SVIP, SYNCRIP, SYNE2, SYNGR1, SYT8, SYTL1, TACC3, TACSTD2, TAF1D, TAF9, TAGLN2, TARDBP, TATDN1, TAX1BP1, TAX1BP3, TBC1D16, TCEAL8, TCEAL9, TCF19, TCF25, TCP1, TDRD6, TECR, TEX30, TFAP2A, TFAP2B, TFDP1, TGFBI, TGIF1, TGM3, THAP2, THAP6, THBD, THBS2, THEM5, TIMELESS, TIMM10, TIMM13, TIMM22, TIMM44, TIMP1, TIMP2, TIMP3, TIPE1, TIPRL, TK1, TKT, TLE3, TLE4, TLE5, TM4SF1, TM7SF2, TM7SF3, TMA7, TMC5, TMED10, TMED3, TMEM106C, TMEM134, TMEM141, TMEM147, TMEM14C, TMEM154, TMEM160, TMEM204, TMEM219, TMEM230, TMEM237, TMEM254, TMEM258, TMEM40, TMEM45A, TMEM45B, TMEM54, TMEM59, TMEM79, TMEM97, TMPO, TMSB10, TMSB4X, TNFRSF12A, TNFRSF14, TNFRSF18, TNFRSF1A, TNFRSF25, TNFSF10, TNNI2, TNNT1, TNS4, TOB1, TOLLIP, TOM1L2, TOMM22, TOMM40, TOP1, TOP2A, TP53AIP1, TP63, TPBG, TPCN2, TPD52L1, TPGS2, TPI1, TPM4, TPP1, TPR, TPRKB, TPT1, TPX2, TRAP1, TRIB2, TRIM29, TRIM56, TRIM66, TRIM71, TRIP13, TRMT13, TRMT61A, TROAP, TRPM1, TRPV2, TSC22D1, TSEN34, TSLIG3C, TSNARE1, TSPAN10, TSPAN13, TSPAN4, TSTD1, TTF2, TTK, TUBA1A, TUBA1B, TUBA1C, TUBA4A, TUBB, TUBB2A, TUBB2B, TUBB4B, TUBB6, TUBG1, TXN, TXNDC12, TXNDC17, TXNIP, TXNL1, TYMS, TYR, TYROBP, TYRP1, U2SURP, UBA2, UBALD2, UBB, UBC, UBE2C, UBE2J2, UBE2L6, UBE2S, UBE2T, UBL3, UBR4, UFM1, UHRF1, UNG, UQCC3, UQCR10, UQCR11, UQCRC1, UQCRFS1, UQCRH, USP1, USP47, VAMP5, VAMP8, VANGL2, VASP, VAT1, VAV3, VDAC3, VEPH1, VIM, VPS29, VRK1, VSNL1, WDR12, WDR3, WDR43, WDR74, WDR76, WDR97, WFDC2, WFDC5, WLS, WNT10A, WNT3, WNT4, WSB1, WTAP, XBP1, XKR6, XRCC6, YARS1, YBX1, YBX3, YDJC, YEATS4, YWHAQ, YWHAZ, ZC3H12A, ZC3H15, ZC3H8, ZDHHC12, ZDHHC3, ZEB2, ZFC3H1, ZFP36, ZFP36L1, ZFP36L2, ZNF106, ZNF234, ZNF433, ZNF441, ZNF443, ZNF565, ZNF573, ZNF706, ZNF750, ZNF770, ZRANB2, ZWILCH, ZWINT
